Paper: PMC9747886
Source: Rummagene, which extracts columns of genes from supplementary tables. Genes are given as human symbols even where the study used another organism, and not in the table's order.

Column: sj-xlsx-1-imr-10.1177_03000605221141312.xlsx-Sheet1-Supplemental_table_1_The_top_10_upregulated_and_downregulated_genes_between_healthy_and_peri-implantitis_group
Caption: sj-xlsx-1-imr-10.1177_03000605221141312 - Supplemental material for CCK regulates osteogenic differentiation through TNFα/NF-κB in peri-implantitis  Click here for additional data file
Genes (19): ACADL, BMP5, CCK, CLGN, CRYBA4, DBX2, DCT, IRF4, LAMB4, MLANA, MYEF2, NLRP14, PRR36, STAC2, TENT5C, TEX36, TOX3, TRPM1, TYR
